Paper: PMC7079471
Gene lists read by software from the paper's tables and supplementary files (Rummagene). Names were converted to human gene symbols, whatever the organism studied; row order is not kept.

Column: 13018_2020_Article_1623.nxml--Unnamed_0
Caption: Life Technologies. The relative expression level of each gene was normalized to that of **1**  Primers used in this study*AdipogenicLPLFABP4OsteogenicALPBGLAPChondrogenicCOL2ACANTenogenicTNMDDCNCOL1A1COL3A1TNCInternal control
Genes (9): DCN, BGLAP, TNC, COL3A1, ACAN, COL1A1, FABP4, TNMD, LPL
